Gene lists read by software from the paper's tables and supplementary files (Rummagene). Names were converted to human gene symbols, whatever the organism studied; row order is not kept.

Genes (9): TOX4, BSN, APBA1, BLTP1, MC4R, SLTM, ATP13A1, PCSK1, UBR2
Column: 41588_2024_1694_MOESM3_ESM.xlsx-1-SYMBOL; 41588_2024_1694_MOESM4_ESM.xlsx-1a-Gene

Genes (66): CDHR4, RNF123, UPF1, CACNA2D2, IFRD2, BORCS8, CAMKV, HYAL3, RBM6, CRTC1, MST1R, ZNF101, GDF1, RFXANK, PBX4, ARMC6, COPE, TMEM161A, NR2C2AP, DAG1, RBM5, RASSF1, GMIP, SLC25A42, HYAL2, MAU2, TCTA, HYAL1, SUGP1, TM6SF2, LPAR2, GNAI2, NCAN, DDX49, SEMA3F, NICN1, IP6K1, NPRL2, GNAT1, YJEFN3, HAPLN4, AMIGO3, TUSC2, CILP2, HOMER3, MST1, CERS1, TRAIP, LSMEM2, NDUFA13, SUGP2, ZMYND10, GMPPB, MON1A, APEH, COMP, CYB561D2, UBA7, GATAD2A, INKA1, TSSK6, NAA80, SEMA3B, MEF2B, TMEM115, AMT
Column: 41588_2024_1694_MOESM3_ESM.xlsx-3-Gene_name

Genes (1451): CD74, VSIR, HDGF, LIFR, LGALS8, LILRB4, CLEC4D, ARHGEF12, IRAK1, CLUL1, IGFBP7, MEGF10, GALNT10, CNTN4, CD59, NAAA, ARID4B, CRIM1, TNFRSF1B, AGR2, TIMP4, ERBIN, POLR2F, BLMH, KLK8, CHL1, PTPN6, REG4, PIGR, DCN, BAMBI, ARTN, CETN2, ANKRD54, RET, PARP1, HK2, CD99L2, ERBB3, NTRK2, CCL18, WNT9A, HBEGF, IDUA, SERPINE1, ATP6V1F, VSTM2L, NELL1, LY96, EZR, LGALS1, CPA2, IFNLR1, NUCB2, GYS1, B4GALT1, TNFRSF8, IL20, GRAP2, TREM2, ATOX1, TNFRSF4, SPARC, RWDD1, SDC1, ST6GAL1, IDI2, PDCD6, FABP2, BAIAP2, FBP1, MAEA, AMIGO2, CLTA, MCAM, LXN, MITD1, RARRES1, DCTN2, TST, MANSC1, ST3GAL1, FKBP1B, CNTN1, NFATC1, CCN3, CALB1, CDCP1, TNFSF10, SEMA4C, SCARB2, RAB6B, IL17RB, ADAM22, CASP10, IL1R2, CRACR2A, CPXM1, HSPB1, HSPG2, IL2RB, DSC2, ATXN10, TPPP3, F3, EDAR, IL33R, DPP4, SCGB1A1, DKKL1, IL13, DGKZ, ANPEP, COX5B, HNMT, AK1, NDUFS6, IL5, FUT8, CSF2RA, RSPO3, BIRC2, CST7, VSIG4, BTC, NMNAT1, TNFSF12, DNPH1, FASLG, CHEK2, CXCL11, GOPC, PRSS27, IQGAP2, SLIT2, CD79B, S100A4, TAFA5, PI3, ATP6AP2, CCL21, RUVBL1, PRCP, KDR, FCRL6, OSCAR, PLA2G10, DIABLO, BLVRB, ACAN, MAP4K5, MYO9B, LAT2, TGFB1, AARSD1, GCG, FHIT, ALPP, ICAM1, CDHR2, IL3RA, GUSB, ABL1, PHOSPHO1, NOS3, GFRA1, TGM2, NPDC1, VAT1, CTSV, FKBP7, ITGA5, SERPINB1, SCARF2, IL7R, CLPP, AGRN, SERPINA9, CEP85, LGALS3, OMD, SKAP2, PADI4, DARS1, SPINK4, TNFRSF14, PRTG, SLAMF7, FST, MED18, RABEPK, HGF, PRSS2, HPGDS, SULT2A1, FCRL2, EIF4B, EPO, DKK3, CCN2, IL36R, ITGB1, EGF, APEX1, IL11, CD83, DCXR, IL1A, IL2, SPRY2, PLTP, CCN4, IL6R, TPP1, IFNGR2, RCOR1, CXADR, ADAMTS8, AXIN1, TPMT, ADGRE5, IL1RN, COMT, NFASC, TNFRSF10C, PAG1, PSG1, EIF4EBP1, GBP4, PDGFRB, STXBP3, DOK2, TBC1D23, LILRB1, SERPINB5, JAM2, FKBP5, FLI1, ITGB1BP2, PCDH17, PLXDC1, STIP1, ACOX1, VPS37A, F11R, HAGH, ATP5PO, CCL26, ERP44, IL4, OBP2B, IL33, TNFRSF9, CDKN1A, TBL1X, FOSB, REG3A, VWF, EIF4G1, GCNT1, FMNL1, ICOSLG, KLK13, THBS2, ATG4A, SSC4D, GRPEL1, DSG2, METAP1, PPCDC, PRTN3, ENPP7, PPP3R1, TRIM5, CTSB, CNTN5, PSMA1, AGR3, CLPS, PRTFDC1, FAP, NPPC, CD8A, RTBDN, TNFRSF13B, PTEN, SNAP29, FAM3C, KYAT1, SLITRK6, EPHA1, BACH1, CA13, NPTXR, CDHR5, SIRPA, CD177, GLB1, C4BPB, PVALB, PRKRA, SUSD1, CA12, STK4, LTA4H, CD22, CCL2, ANXA11, CCL17, IL18, OGFR, TNFRSF19, ROBO2, DRG2, PREB, OXT, HSPA1A, F2R, FOXO1, ARG1, FAM3B, WWP2, RETN, DPY30, IL34, CXCL14, LY75, SIGLEC9, EFEMP1, PTK7, SAMD9L, CES3, MEGF9, FGF21, PRDX5, LAIR2, CD46, FES, CDHR1, PDCD5, KLK11, SCP2, MMP8, MMP10, MAGED1, NBN, MESD, CA11, RBP5, SPINT1, DPEP1, TBC1D5, CNTN2, DCTN1, SCARF1, NPTX1, PTGDS, CDH6, MNDA, FGFBP1, LRIG1, GZMA, TNFSF11, IGF1R, TNR, RGMB, CEP164, SELPLG, DPEP2, LILRA5, CD164, RTN4R, SEMA7A, SIGLEC1, GPC1, CXCL12, RSPO1, MMP12, NT5E, CLIP2, PTH1R, CD33, FOLR2, LIF, TXNDC5, PLIN1, OSM, BAG6, CCL16, L1CAM, ITM2A, SH2B3, TMSB10, THY1, PILRA, CD300E, LPL, ALDH3A1, INPP1, ANGPT1, CCL20, COL4A1, TRAF2, COPE, FLT3, PRDX3, SIRT5, STK24, IMPA1, GFOD2, CLEC6A, LGMN, PDGFC, CALB2, CX3CL1, TYMP, CD6, CD300C, YTHDF3, CLC, CCL5, NOTCH3, ARHGAP1, PAEP, SMPD1, TIMP3, CXCL8, PLAU, PPY, SHMT1, LCN2, SIGLEC5, FUS, MB, SH2D1A, GHRL, NAMPT, HMOX1, HMOX2, MILR1, ITIH3, CA3, WFIKKN2, MARCO, TBCC, USP8, STX16, VWC2, NINJ1, EDA2R, ANXA5, MERTK, NUDT5, STK11, ACTA2, ABHD14B, DBNL, PTPRM, SORD, IL17RA, INHBC, LEP, ENTPD6, PDCD1, LBR, ICAM4, HAVCR2, BMP4, TMPRSS15, IL32, CBLN4, LILRB2, PNPT1, NECTIN2, CXCL3, THPO, HSP90B1, CTSF, TCN2, OGN, TINAGL1, KLK14, FSTL3, CDH5, THOP1, AOC1, IGFBP3, CNTN3, GPA33, CA1, IL18BP, FABP1, QDPR, CCL11, NSFL1C, SLITRK2, TXNRD1, BST2, ANGPTL2, GRN, ARHGAP25, CRLF1, SCARA5, CD274, SIAE, ILKAP, GP1BA, TIMD4, ENO2, SPOCK1, NCF2, ITGB5, OSMR, NPM1, CD5, STC2, SLC39A5, FIS1, PDLIM7, DAG1, CTRB1, GLRX, QPCT, VCAN, CRISP2, AREG, ISLR2, TNXB, GALNT7, BIN2, PLXNB3, GP6, PDCD1LG2, SFTPA2, DTX3, FYB1, KIRREL2, LSP1, CST6, ENO1, TBC1D17, GLT8D2, PTX3, EGFL7, EPCAM, ENAH, LYN, BRK1, COL18A1, PTPN1, CDH1, TDRKH, TNFSF14, RARRES2, CD38, SERPINB9, TFRC, ZBTB16, IL10, GGT5, STC1, S100A12, CXCL6, FMR1, PKLR, AMN, AMBP, ATP5IF1, NCAN, CCL4, PILRB, RANGAP1, AGER, CFC1, CHGB, TNFRSF10B, RASSF2, APBB1IP, FLRT2, IFNGR1, SIT1, MIA, CXCL17, CAPG, CDC37, FLT3LG, DNAJB8, PRKAR1A, ANGPTL1, SEPTIN9, MPO, CDSN, CLEC4C, PRL, CTRC, GPNMB, TLR3, IKBKG, CDNF, TACC3, PVR, IL2RA, DDC, NFATC3, HS3ST3B1, ADH4, CTSO, DPP10, DNAJB1, LAMA4, DAB2, AOC3, TNFRSF6B, HTRA2, ING1, CSF1, CALCOCO1, WIF1, SKAP1, SERPINA11, CPM, CD34, PTS, VTA1, CKAP4, SCG2, GFRA2, AXL, LTA, NCR1, CHAC2, ANXA10, PPME1, ERBB2, CPPED1, LHB, APLP1, PON2, SEZ6L, SMARCA2, CA4, XRCC4, SOD1, NRP2, MPHOSPH8, INPPL1, LRPAP1, ITGB2, CRH, TSLP, OMG, ACAA1, CLEC11A, SCGN, PM20D1, C2, F7, CRIP2, AHSP, PGLYRP1, ANGPTL7, MMP9, PON3, SPINK1, IFNL1, CREG1, SMAD5, CD99, CNTNAP2, PSME2, RNF41, PGF, AZU1, PSIP1, CCN5, NCS1, SCARB1, ALCAM, APP, IL16, EGLN1, MFAP5, LRP1, SIGLEC6, ATP6V1D, NXPH1, RASA1, CXCL13, DNAJA2, PTPRN2, BGN, MMP13, EPHB4, NRP1, CRNN, MEP1B, GPR37, LAG3, SLC39A14, CIAPIN1, ACTN4, CD200R1, IL19, EDIL3, ZBTB17, SERPINA12, ADGRB3, APOH, COL6A3, KLK10, CES2, RABGAP1L, DLL1, CD4, CASP8, REG1B, IGFBP4, RAB37, TNF, CNDP1, APOM, NELL2, LAT, ICA1, ARSB, YES1, IGFBP2, FGF19, PMVK, NECTIN4, FCRLB, COMP, MET, LSM1, FABP9, FCGR2A, CDH17, CAMKK1, TNFRSF1A, METAP1D, SMAD1, GFRA3, BANK1, RAB6A, IL20RA, KCNIP4, MATN2, PSPN, TNC, NOTCH1, IL7, ELOA, ART3, IGFBP6, ITGAM, CGA, RHOC, STX6, CD160, PCSK9, CCS, DCTPP1, TRIAP1, SPON2, SEZ6L2, MANF, GBP2, SMOC2, MAD1L1, PRKAB1, CD163, CXCL1, EPHB6, HCLS1, PTPRF, LYPD8, HSPB6, F9, CEACAM1, VASH1, NDRG1, ICAM3, BOC, PLXNB2, GSTA3, PODXL, DUOX2, RP2, TXNDC15, PBLD, FRZB, FCRL1, CDKN2D, AGXT, MMP3, CCDC80, IGF2R, C1QTNF1, NUDC, PFKFB2, RBKS, PSMG3, IGFBPL1, CCL19, PAMR1, PDGFA, CCL22, ACP6, CDC27, FCAR, FAS, SPINK5, PROK1, TEK, GKN1, MPIG6B, DDR1, CEACAM3, ACY1, GPKOW, BST1, PADI2, NRCAM, CDON, NID1, FABP4, SMOC1, EBAG9, MDGA1, CCL3, PFDN2, CDH2, CARHSP1, ADAM15, NCAM2, BTN2A1, CTSD, EPHX2, TIGAR, MTPN, GSTA1, LEFTY2, ITGB1BP1, EIF5A, GMPR, NCK2, IL10RB, CTF1, IL5RA, VASN, ANG, FCRL3, ATF2, IL12B, ANGPTL4, SPINK6, MMP7, MUC16, ADGRG1, CGREF1, PRKCQ, MLN, SPARCL1, ANXA4, GH1, CEACAM5, BSG, ADA, CXCL5, CD300LG, PLIN3, NADK, FETUB, DCTN6, MEPE, TIMP1, BMP6, GGT1, PLA2G15, ITGA11, CHRDL2, GALNT3, TP53INP1, HYAL1, CHMP1A, CD69, THBS4, PDP1, CR2, DSG3, PEAR1, MSRA, MVK, SDC4, HBQ1, CRIPTO, PRELP, REG1A, PAPPA, IRAK4, APRT, SERPINB6, MPI, TFF1, CRTAC1, XPNPEP2, ALDH1A1, CCL14, ENG, NTRK3, PRDX6, ADAMTS16, LYAR, TNFSF13B, CD302, UMOD, PXN, TCL1B, GLO1, NUDT2, LGALS4, LAMP3, LRP11, CELA3A, HMBS, MDK, CLEC14A, TFF2, SEMA3F, CANT1, TSHB, FGF2, FXN, KAZALD1, RIGI, CLEC4G, CSTB, ADAMTS13, GHRHR, LGALS9, CD207, GFAP, IL17F, FCGR2B, DCBLD2, PODXL2, VWA1, TMPRSS5, SF3B4, CCL13, FOLR1, MAPK9, PIK3AP1, IL17D, C1QA, IPCEF1, CA6, WARS1, BCL2L11, GSAP, WFIKKN1, LACTB2, FGF5, MZT1, MZB1, LY9, CLEC7A, ERBB4, VSTM1, FOXO3, CRKL, EREG, MME, SFTPA1, NOMO1, IL18R1, HSD11B1, KLB, UXS1, SSB, FABP5, WASF1, FEN1, AIFM1, IGSF8, FGR, SIGLEC15, CLSPN, GAL, TIA1, SMPDL3A, CTSS, FADD, RBP2, SLC16A1, PLXNA4, PARK7, RGS8, TJAP1, CORO1A, PIK3IP1, SNX9, CNPY2, CCL24, DRAXIN, DBI, CLSTN1, STX8, PLA2G1B, SIGLEC7, AMFR, IL13RA1, MGLL, AKT1S1, PCOLCE, NID2, MFAP3, PLA2G4A, ITGB6, CD1C, CXCL10, AIF1, CEACAM21, S100A16, CNST, BAX, HEXIM1, GFER, AMY2A, NEFL, AMY2B, KIT, KIR2DL3, NPY, NTF3, CLEC4A, CALCA, ANXA3, CST5, PQBP1, CD14, BCAN, TXLNA, SIRPB1, CD55, TSPAN1, WAS, P4HB, SORT1, ADGRE2, KRT5, CD200, IL22RA1, DFFA, AGRP, STAT5B, COL9A1, DPT, FKBP4, SCRN1, PECAM1, MRPL46, SRPK2, AMBN, CD70, SERPINB8, CXCL16, DKK1, TPSAB1, S100P, TRIM21, ENPP5, IL6, TP53, CD209, PLA2G7, XCL1, LTO1, ASGR1, CTSZ, GH2, CD2AP, IL1B, CCL23, IVD, PCDH1, EFNA4, MSR1, TIE1, ENTPD2, MAVS, REN, ITGAV, ADGRG2, XG, PLA2G2A, IKZF2, LILRB5, LY6D, FCN2, ACP5, SNCG, LHPP, FCGR3B, TGFBR2, TPT1, IL15, LDLR, ADCYAP1R1, METAP2, MAPT, HS6ST1, CHRDL1, KLK4, CNPY4, DUSP3, BTN3A2, WFDC12, TFF3, GP2, B4GAT1, CD93, PPP1R2, ENPP2, IRAG2, PLAT, BPIFB1, CCL25, MFGE8, CRHR1, IGFBP1, CHI3L1, TNNI3, CASP3, AKT3, TGFA, SCLY, GDF2, CRELD2, SETMAR, SRP14, DDAH1, S100A11, CLEC5A, NT5C3A, ITGB7, GALNT2, EPS8L2, CLEC1A, SUGT1, VMO1, BAG3, AKR1B1, SORCS2, IL1RAP, NME3, NTF4, BID, DSG4, CC2D1A, MOG, FLT1, MATN3, SIGLEC10, VEGFC, IDS, CBLIF, GNLY, TBCB, IFNG, AKR1C4, NCLN, TNFRSF10A, ECE1, TNFRSF11B, NCAM1, IL15RA, TNFAIP8, CD63, CPA1, CLSTN2, DNMBP, LBP, KYNU, TNFRSF12A, EPHA2, SEMA4D, PLAUR, ANGPT2, TNFRSF21, SNAP23, ARNT, ISM1, PAM, KLK12, MAX, CSF3, CD58, VAMP5, ULBP2, VPS53, ICAM5, LRRN1, KITLG, NBL1, DKK4, BCR, IL18RAP, IL12RB1, VIM, PPP1R9B, KLK1, BCAM, ENTPD5, GAS6, SCG3, USO1, DAPP1, HGS, FLT4, CTSC, TCL1A, ADA2, WASF3, CRX, DECR1, PDGFRA, PDGFB, LPCAT2, HEBP1, CA14, TNFSF13, PROC, PNLIPRP2, LPO, TYRO3, DPP6, FCER2, FCRL5, EFNA1, KLRB1, C2CD2L, OPTC, LAP3, TGFBR3, GNE, ODAM, CLEC10A, CEACAM8, CCL28, CLMP, CA9, DPP7, CCL15, ICAM2, TARBP2, SUMF2, ADM, KRT14, MASP1, SLAMF1, HPCAL1, SOST, RRM2B, CEP43, CPE, PLPBP, MAP3K5, CLEC1B, KIFBP, KIR3DL1, CCL7, CD244, NRTN, CPVL, HYOU1, LAYN, SFRP1, GUCA2A, UBAC1, AFP, ADAMTS15, RNASET2, PPP1R12A, MAP2K6, CHIT1, MMP1, TFPI2, MSLN, CRHBP, PAK4, VTCN1, NPTN, LRRC25, DLK1, CASP2, AHCY, PPM1A, CXCL9, VEGFD, IGSF3, EPHA10, STAMBP, CCN1, SELP, FXYD5, PSME1, LAIR1, MIF, GLOD4, SPINT2, THBD, LAMP2, CDH15, LTBR, SSC5D, KRT19, IL10RA, ACE2, SFTPD, GRK5, JCHAIN, LILRA2, MCFD2, PSMD9, MYOC, ANGPTL3, GPC5, EGFR, DNER, JUN, SLC27A4, CRTAM, LEPR, LYPD3, SPON1, CDH3, VCAM1, CEP20, CRADD, FGFR2, SRC, PRSS8, KLRD1, KRT18, CERT1, GZMH, OLR1, RAD23B, CD276, FGF23, NFKBIE, SELE, FABP6, NPPB, ESM1, VNN2, TGFBI, VEGFA, MUC13, NGF, ESAM, CCL8, IL6ST, CCL27, MSTN, COLEC12, TNFRSF13C, RELT, CD40LG, TNFRSF11A, ITGA6, CES1, GOLM2, FURIN, GGA1, NUB1, ADAM8, CD300LF, IL17C, LYPD1, RILP, PTN, LTBP3, SCAMP3, PSRC1, SOD2, COL1A1, CD84, CST3, LTBP2, SULT1A1, CD109, IL24, ASAH2, SPP1, IL1R1, CCT5, FOLR3, PEBP1, WFDC2, ADAM23, CASP1, CPB1, HAVCR1, SESTD1, RRM2, FUCA1, NOS1, CTSL, HARS1, CD28, IL17A, ROBO1, PTPRS, TANK, IL4R, RGMA, GSTP1, SCGB3A2, CEBPB, CD48, HNRNPK, SIRT2, TREML2, CD40, TFPI, CD27, GDNF, ACVRL1, STX4, CA2, MGMT, GDF15, SLAMF8, SUSD2, CTSH, GZMB, PRDX1, RNASE3, ARSA, SLAMF6, KEL, CA5A, KLK6, ROR1, HAO1, GGH, TACSTD2, MSMB, PPIB
Column: 41588_2024_1694_MOESM3_ESM.xlsx-9-Unnamed_0

Genes (10): MZB1, SEMA3F, BCAN, CCL20, IGFBP2, TMPRSS5, LTA, LY96, HYAL1, PKLR
Column: 41588_2024_1694_MOESM3_ESM.xlsx-10-Gene_name

Genes (59): RAP2B, BSN, FREM1, GHRH, SVOPL, ECM2, WNT9A, GLB1L2, CHRNB3, MIF, LMO1, GABPB2, BTBD17, APOE, LEMD1, LRP12, SLIT3, TSHZ1, KCNMB3, LRP1B, COL5A1, PRSS3, EFNA4, TDRKH, CBX2, CGRRF1, CARTPT, OSBPL10, TMEM243, HIPK4, SIAH3, SIGIRR, GZF1, COG3, ERVMER34-1, DLGAP2, DOC2A, LDHA, VIL1, GAL3ST4, LMCD1, SAV1, MOB2, RNF208, MMP15, APBA1, GALR1, UPF1, ZBTB34, RPP25, DSN1, BCAM, TBC1D24, SESN2, NXPH4, HSD17B11, METRNL, COMT, SNED1
Column: 41588_2024_1694_MOESM3_ESM.xlsx-14-Gene_name

Genes (18): DPP9, MC4R, ANO4, GPR75, GIPR, PCSK1, PDE3B, KIAA0586, CALCR, UHMK1, UBR2, GPR151, SPARC, APBA1, BSN, ROBO1, BLTP1, ANKRD27
Column: 41588_2024_1694_MOESM5_ESM.xlsx-Fig2-Gene

Paper: PMC11018524
